Gene lists read by software from the paper's tables and supplementary files (Rummagene). Names were converted to human gene symbols, whatever the organism studied; row order is not kept.

Genes (13): CCR2, CCR1, CXCR4, CCR5, CCR7, CCR6, CXCR5, CCR8, CXCR2, CCR9, CCR3, CCR4, CXCR3
Column: 011284.nxml--Receptors
Caption: RANTES receptor and CCR9 (TECK receptor) messages were also detected (Fig. 3 A and **Table IV**)  Summary of RT-PCR Analysis of Chemokine Receptor mRNA Expression by HSCXCR1CCR1CCR2CCR3CCR4CCR5CCR6CCR7CCR8CCR9CXCR2CXCR3CXCR4CXCR5CX3CR1

Genes (15): CXCR2, CXCR5, CCR8, CCR5, CCR3, CXCR3, CCR6, CXCR4, CCR7, CCR2, CCR4, CX3CR1, CCR9, CCR1, XCR1
Column: 011284.nxml--Receptor

Paper: PMC2193709
